Paper: PMC9288051 (part 4 of 6)
Source: Rummagene, which extracts columns of genes from supplementary tables. Genes are given as human symbols even where the study used another organism, and not in the table's order.

Column: 13046_2022_2428_MOESM4_ESM.xlsx-Super_enhancers_in_AML10-CLOSEST_GENE
Caption: analysis in 11 AML samples (Table 1 and Supplementary Table 1). In this study NB**4**  Additional file 4: Supplementary Table 4. Super-enhancers identified in each of the 11 AML samples
Genes (1398): GRK5 FNIP1 SNX18 DENND5A SLA GALNT2 NBN STK17B RIN3 CRACR2A INTS1 ATXN1 AZI2 PROK2 PDZD8 PDE4B OSTF1 ACSF3 NECTIN1 ARHGEF17 PCM1 CORO1A AKT1S1 PHF12 RASA3 C6orf62 TCP11 RARA ZNRF2 SNRK CAPZB RHCE ANKRD11 LMNB1 LAPTM4A CLEC5A CD244 CEACAM3 PTK2B CASS4 PITPNA RAB32 GRK6 ACTB ZFAND2A PIWIL4 AGTPBP1 DRAM1 MRTFA TOB1 ULK1 ZC3H7A LRG1 MARK3 BANP FNDC3B ATF7IP ETV6 ZNF319 CFLAR JAK3 NR3C1 HIPK2 C1orf174 RNF10 TNFRSF1A COPA RABGEF1 DLK1 BCL2L13 GTPBP1 B2M MACROH2A1 ATP2B4 HLX IRAG1 SDCCAG8 MIB2 TSPAN14 GPBP1L1 BCL3 UBAP1 PTCHD3 HMGB2 ST8SIA4 MBNL1 PLAUR SH3GL1 OR10P1 RAB1A SNTB1 TRIM41 SIRPD CLASRP SLC14A1 INPP4A XCR1 MYO9B IL17C FCGR3B C9orf72 DAGLB SEMA4A PRKCD DNAJB6 MSL2 OSBPL2 ZMYND8 CDC42EP3 CKS1B SNX29 MAML3 RNF166 ZFP36L2 TMEM272 WDR26 IBA57 GZF1 CARD8 NAMPT RAPGEF6 GPR3 ZFP36 PIM3 AMD1 NUP153 NTNG2 STAG1 NEK9 SLC9A1 ADPGK ERG MCU SCARB1 RANBP9 RNF220 CHMP6 ANP32E CCND3 RNF135 CEBPD SRSF5 TAGLN2 H2AC15 MGLL ZFAND5 MGRN1 RASSF1 SLC3A2 MYO1G HIRA SH3BP2 WDR45B RESF1 ABHD2 GALE SKI RB1 SHISA5 ARF6 AGO4 RGMA EDEM1 UBR2 CAPRIN1 ELF2 DGLUCY AMN ZNF648 GPCPD1 TOP1MT ANKLE2 CDKN2C HCLS1 INHBA ATXN7L3 CCDC57 ZBTB16 FCGR1A KPNB1 PNRC1 PICALM TKT TOLLIP PXK DNAJB12 PRR5L ZBTB7A PLXNC1 CEP63 STK10 GLIPR2 SLC25A51 MED4 NACC2 GK RHPN1 GAB2 SLC45A4 TNRC18 HRH2 SERINC5 VCL CHST15 PLCL2 SBNO2 NBPF9 SIPA1 NUCB2 MACF1 USP32 ARSG ARRDC2 GRAMD4 LTC4S BABAM2 BAK1 UBTF TRIO GMIP FYB1 RBM39 VEGFA CDHR2 TMIGD1 SASH3 COTL1 ZC3H3 CANX TGM3 LPCAT1 METTL2B MEPCE PACSIN2 ZC3HAV1 KDM5C RAB36 PNRC2 LYRM1 KIAA0232 BPI ARAP1 AZIN1 FCN1 CAPG RBM47 FCHSD2 CA4 POGZ TBC1D22A TMSB4X FBXW5 TERF2IP PEAK3 LGMN CHMP2A EPS8L3 NUDT4B CIRBP SLC22A11 LRSAM1 CUX1 JADE2 PIK3IP1 TXNRD2 PARVG TXNIP TENT5A SORD MED13 CYP4F3 SZRD1 ZNF217 IL12RB1 RNASET2 FOS GLUL MBD4 PARP8 E2F2 PPCDC CERS2 TRABD SMIM3 TASL ARID3A FAM107B WDR82 CEP170 CHKA SLX9 S100P BRD3 PTAFR IL4R CPT1A DYRK1A CARD19 TENT4A SNX5 FGFR1OP2 NBPF14 PIGV LCP2 TMEM175 HMGB1 KLF2 AKNA KDM6A ASMTL SP1 AGTRAP FGD3 GYPC ZER1 RIC8A S1PR4 SPRING1 CYTH4 MXI1 TRAF3 GYG1 EAPP TMEM170B MTCL2 PROM1 NFKB2 GOLPH3 PARP4 TUT7 INPP5A COQ2 ZMIZ1 CXCL8 MYB KLF13 GNAI2 SNN EEF1A1 ADAM8 AK2 PLD1 TRIB1 LYN EVL SPG11 CELF2 CSGALNACT2 TTC32 PHYKPL ELL DTNB FAM234A GNA13 IL10RA COX20 GNAQ THEMIS2 SLC16A3 MARCKSL1 ATF7 PRKCB GPR132 PHIP EPB41 CSGALNACT1 KDM5B KBTBD2 PALM2AKAP2 TP73 SIGLEC7 ULK4 SUMF1 JPH2 ADGRE5 AP1M1 CXXC5 CROCC FGR FAM117A SSH1 CAP1 MBD6 AKIRIN2 SIRPB2 PIK3AP1 PSAP SIGLEC5 SERTAD2 GPBP1 CRISPLD2 POLD4 SQSTM1 PTGER2 RTN4 GNG2 DCANP1 ADORA3 PLAGL2 TNIP1 CDC42SE2 GFOD1 UIMC1 GSN C5AR1 DYNLT5 ARHGAP45 LAMB3 CYFIP2 MAPK13 SETX HHEX FRAT1 PLEKHG3 LTF WIPF1 CITED2 KCNAB2 ZNF487 ADAR MDM4 CCNL1 ZNF552 DOT1L RHOG GPR183 RNF4 B3GNT5 RNF222 SOS2 CLK1 SEC14L1 RAPGEF1 SP3 ELF1 SUSD2 SLC44A2 GAPDH H2BC5 DOCK10 FBXW2 TCIRG1 TBL1XR1 STX4 LYPD8 ZNF775 ARPC2 ARID5B TLE3 GPR141 EMID1 SIN3A NMI CD69 RCOR1 ANKRD22 ARHGAP1 STK40 CBFA2T3 YY1 TUBA4A ZNF511 SSH2 TLR2 STT3B ARL8A YPEL5 KCNN4 GRAMD1A PCMTD1 PADI2 NCOR2 PEX11G LNPEP PTP4A1 NFKBIA OTUD4 PRP4K OSM RBX1 ITGAE STK35 PLXND1 HSH2D PLEK ZBTB34 TRIM25 ANP32A PABPC1 CTBP1 SLC38A2 MED13L MTF1 ZNF750 IRAK2 TBXAS1 PGAP2 HDAC7 CD47 TREML2 INTS6 ARHGAP9 HPS5 STAT5B UBE2W ANPEP TBL1X AP3M2 TLR1 DENND10 LY86 MCTP2 ATP6V1A ACSL1 SLC38A10 PTX4 ADD1 TPCN1 SIPA1L3 BICD2 HELZ2 PRMT2 MAPKAPK3 TPST2 ATF1 LDHD PLXNB2 CXorf65 H3-3A MUS81 CASP9 ZDHHC7 RREB1 BCL2A1 ABHD5 DDX3X DOCK8 CAMKK2 CYRIA TNFSF13B HCK ETF1 FBRS MTX1 F11R PLEC UNK PHF23 SUSD6 NCF2 RNF139 RBBP6 CLCN6 PTMA RNF40 SLC39A10 TNFRSF14 PTPN1 TRAPPC3 MTDH CD74 NT5C2 RHD MAP1LC3B2 DDX6 HSPA8 CAPZA1 UBE2J1 HSPBAP1 KDM6B ZNF784 ADORA2A ZBTB25 ARRDC3 DHX34 PTEN CIC SSR1 CNOT6L DUSP16 LEPROTL1 HGF CST7 VPS53 OR52W1 ARMC2 MTERF3 WDR37 C16orf54 TEF TSSC4 ZNF267 AMN1 LCP1 IL17RA SYK FEM1B TARBP1 MYCBP2 TARP MTMR3 NLRC5 CD44 AKAP8 STOML1 KIAA0930 RNF167 GSTO1 EGR3 SLC15A4 TRAF3IP3 S100Z EPS15L1 ZC3H4 TCP11L2 SUSD3 INPP5D NTSR1 MTRFR SGMS1 VRK1 EMP3 CCND2 TBC1D2B LONRF1 TOM1 OTULINL IQSEC1 FKBP5 TBCC PTPRJ SLC17A9 USP15 SLC9D1 KCTD20 SETD5 TRAF1 PREX1 PPP6R1 RAF1 TRANK1 MX2 PCNX1 SLC9A8 KMT2D PLEKHO2 ADRB2 ZKSCAN1 SF3B1 LGALS3 USP3 COL14A1 SLC19A1 NAB2 S100A9 PSMA1 CPQ CSNK1D ADCY7 WRNIP1 MANBA TBC1D14 BICRA TFRC MORC3 PLA2G6 GDI2 LRP3 SLC12A6 SUCNR1 HENMT1 FHIP2A SPATA13 SERPINB2 PPP2R5C ARPC5L GALNS PIEZO1 CSDE1 PPM1M MAP2K3 STING1 APOBEC3A FAM9C UGGT1 PGLS N4BP2L1 RHOA LIMK2 TRMO CENPN PTPRE ARID2 SLC22A16 LRRFIP1 FCGR3A PHF20 SHKBP1 HPCAL1 PSD4 CISD1 PPM1F TNFAIP2 BCL6 NUB1 AP5B1 ATP11B PIM1 NEK6 RASGRP2 CSNK1G2 CTSZ SDCBP NADK DICER1 RAB31 ZNF438 MMP9 RAP1GAP2 USP7 CASP8 ZFP36L1 RAC2 ITPRIP CD164 USPL1 JAML NABP1 DAD1 ASPH CAT RAB11FIP1 HNRNPUL1 RHBDF2 SPI1 VPS37B LPIN2 SAXO6 HK3 RNF213 FAM174C SLC2A3 EHD3 FSCN1 STAM BCLAF1 TLCD2 MICU1 CD93 PTTG1IP TP53I11 RALGDS RAB2A DDX17 PADI4 PTGES3 CREG1 SLC35H1 NCK2 MEGF9 IL6R C11orf21 BNIP2 KRT80 COPG1 NRF1 APOBEC3A_B PKDCC KLF7 MEF2D TXNDC2 P2RY2 JMJD6 CYTH1 TOR1AIP1 UBE2H RFLNB NFAM1 STK17A TSC22D2 ATP2A3 MBP GFI1 ST3GAL2 DIDO1 ATP11A ANKRD13D ANXA6 IRF1 ZNF846 MAZ BRI3 TXNRD1 NEDD9 XBP1 MNT RASSF2 SEC11A CTSD PVALEF RBM14 ITSN2 STXBP5 CRLF3 PDIK1L CD55 CCDC69 ZNF276 ALAS1 CHST12 PSMA7 CNPY1 CPEB4 IKZF1 AGRP COQ8A GSE1 TACC3 MAN1A1 STK4 CKAP4 ZNF445 PPTC7 PRKAG1 DCAF12 EGLN2 CD300LB DOK3 HNRNPA2B1 ASH1L AP4S1 UNC13D WNK1 LYZ CUEDC1 RAB7A RUNX2 APOBEC3H LYZL2 XPO6 SLX4IP PGS1 MPO EPN1 HTRA4 BIN2 SMAP2 UBE2R2 RAB5IF PKM NIPBL PTPN22 INAFM1 PTGES P2RX1 CEP295NL IFNAR2 CARS2 CAMK2G CYREN PITPNC1 PRIMPOL SLC25A37 TAPT1 MYEOV DUSP2 SLC37A1 SRSF3 MGAT1 OLIG1 ASPRV1 WDFY1 ADA SMAD3 CD53 FTL SULF2 DUSP1 EIF4G3 RTL5 DCAF11 SPEN DEF6 SPIDR HK2 GALNTL5 TPCN2 PPP1R9B ZNF692 SYTL3 DENND4B DGKZ OTUD5 JARID2 RTN3 IFI35 SIRPA SLC66A1 MAP3K5 MPEG1 SLC35A5 YPEL3 TM7SF3 MIS18BP1 TLE4 PYGL VPS37C SNX1 RNF149 ERLIN1 LYL1 MGAT3 IFNGR2 CHRAC1 STX3 CXCR4 NDRG1 TRA2B PAG1 CD84 GRK2 MAP3K1 APBB1IP RAVER1 PRSS8 PRMT2IP CIITA ERI2 AMPD3 NFX1 UCK2 FHL3 SLC15A3 VAMP2 DENND4A USP4 ATP8B4 ARHGDIB LAPTM5 TGIF1 CPEB2 HDGF FCER1G MRPS10 ATG16L1 HNRNPA1 CDKN1B ST3GAL4 TATDN1 B4GALT5 DGAT2 AQP9 SLC6A6 PIK3CB TSHZ1 NINJ2 RPS6KA1 DBNL CMTM7 FFAR2 MNDA CMIP GGT1 SORL1 NCOA2 VAPA EVI2B EIF3A DGCR2 SOX4 PPP3R1 SLC49A3 IFITM3 SATB1 TEC RGS3 CDCA4 CNPY3 PTP4A2 EGFL7 SLCO4A1 DHRS7B MYD88 RTF2 MTG2 GPR160 ARHGAP26 KLF6 LYST MAP3K8 TAOK3 SEMA4D VASP ICOSLG PXN LFNG SH2D3C AXIN1 SH3BP1 STK38L ANP32B MAPK14 EIF5 WBP4 PNPLA6 CLN3 KLLN FBRSL1 LDB1 TRIOBP CPNE2 UBE2D3 ANXA11 CHST11 NFATC3 CSRNP1 PRUNE2 PLAC8 DEDD2 ESYT2 CCDC88C FKBP2 SREBF1 ALCAM AAK1 JMJD1C XPO1 PPIF SH3BGRL3 PLCG2 ADGRG3 MAPKAPK2 SPTBN1 SLC22A4 FAR1 RFX1 TMEM230 FAM120AOS GMFG ZBTB7B AIM2 RHOQ NR4A2 EFHD2 ATP6V0C TNK2 SH3KBP1 TYROBP PPP1R15B CTSB PRKAB1 DUSP10 SDE2 GNS TGOLN2 ZNF687 CLINT1 S100A11 PECAM1 ST3GAL1 PSMC1 GNLY VILL NUMB TTYH3 MSL1 ZBTB18 FURIN RALGAPA2 TMEM167B N4BP1 FTH1 UQCRH NAGK KLHL21 INHBC PCMT1 SLC7A5 LIMS1 FRMD3 SUB1 PKIG SMARCA2 PABPN1 CYTIP NUP210 ARFGEF2 SNX10 FNBP1 SRGN DOP1B ATP5MC3 RELT C1orf162 CTBS ANKRD13A STK11 KAT6B USF2 MATCAP2 TGFBR2 LAT2 FAM78A CFAP126 RFFL CHSY1 BRD4 HEXIM2 SH3TC1 NCF1 PISD MCTS2 ZBED11 TRIM8 DEGS1 BACC1 CEBPA ZNF516 SH2B3 DEAF1 MLLT1 ARIH1 COASY RNF144B PROC SAMSN1 PSTPIP1 TRPM2 UPP1 ZBED4 LSP1 SMG6 RGS19 CD63 CD82 YWHAZ CD180 TATDN2 TPM4 HIVEP3 EED MLXIP STARD7 G6PC3 RAB8B MAP4K4 AKAP13 ENSA SIGLEC10 MAVS PCBP1 ERGIC1 ANKRD33B RBM38 IQGAP2 VCPIP1 PIK3R1 ERN1 PIK3R5 CDA IFNGR1 ATXN2L UCP2 ATXN7 LITAF MAFK GSK3B ARHGEF2 DPEP2 LMO2 TBC1D10A AFF1 RXRA STAT1 IER2 MAEA ITGAX OSBPL5 PGD C10orf105 ZRANB1 FBXO9 PILRA TK2 CNOT8 SNRPA GATAD2A LPXN RCSD1 GLRX DNAJC5B PLIN2 RAP1B RUNX1 STAG2 TAF10 TOP2B PLB1 EIF3B UBE2I ZYX WASF2 BCL11A KDM2A ARHGAP25 PWWP2B ETS2 TNFAIP8 MAPK6 METTL22 DENND3 EEPD1 ACTN4 PRDM2 COL23A1 MYO18A STX11 SLC4A1 RRP12 HIVEP1 ARID5A KCNJ15 ALOX5AP CIMAP1B UBALD2 HOMER3 BAZ1A CD177 GALC ARHGAP15 IRF2BP2 SLC25A19 TAGAP B3GNT8 EPG5 FAAP20 WBP1L ANKRD9 MTSS2 ARPC3 MORN3 EIF1 SLC75A1 INO80D DAZAP2 STN1 CRTC3 SLCO3A1 UVSSA PLEKHA4 SECISBP2 TNNT3 ECPAS FOXK1 XYLT1 GAS7 CCDC97 ARHGAP30 CREB1 LBR MCFD2 ACTN1 CBX4 TSPO LIF ZDHHC19 MTIF3 TRAPPC10 CD48 KSR1 MIDN MAT2B RAB27A WDR1 BSDC1 VPS8 CLK3 GIGYF1 PGAM1 METTL21A RIPOR2 TRIM14 TSPAN2 MXD1 ZNF395 CYBB FGD4 BSCL2 ITGA4 TFDP1 OAZ1 FOXO3 HNRNPU DOK1 ITM2B PSMA6 BMP2K CALM1 ZBTB4 JDP2 MATK SQOR PRRC2B RASSF5 SUN2 DARS1 SIPA1L2 ZNF787 EMB SH3BP5L NFIL3 SURF4 DMXL2 TPBGL WDR81 GATD3 CTDSP1 PDYN UBASH3B ELF4 TESC CDK13 CYB5D2 RIPK1 MYADM TALDO1 SLBP PFKFB3 PRX BID ISG20 RNF24 LIAT1 AMZ2 CD300A ASAH1 ATG16L2 DAPK2 UCN3 MBOAT1 RBPJ OTUD1 QSOX2 SLC24A4 GTPBP2 NADSYN1 ARID1A UBR4 RETREG2 STOM NKIRAS2 ORAI2 MFSD12 FERMT3 MPP1 CDADC1 HNRNPH1 RILPL2 SFPQ USP24 SLC29A1 RAB3D TRERF1 CAB39 CLDN15 MYH9 PTGER4 ATG7 DAZAP1 OGDH KIF21B UBXN4 UTP18 NCOA4 GRN IFI16 ALDOA MEX3C TMEM187 MTURN LEP SHH BTBD19 CLPB LRTM2 COLGALT1 RGL4 NUP50 CCNI MICALL2 BCOR SSBP3 APLP2 PIP4K2A WAS CTCF SCCPDH TIMP2

Column: 13046_2022_2428_MOESM4_ESM.xlsx-Super_enhancers_in_AML11-OVERLAP_GENES
Caption: analysis in 11 AML samples (Table 1 and Supplementary Table 1). In this study NB**4**  Additional file 4: Supplementary Table 4. Super-enhancers identified in each of the 11 AML samples
Genes (310): IRF2 TRIO SERINC5 MYO18A ST8SIA4 GAB2 BABAM2 MAPRE2 TEC UTRN DLGAP1 VMP1 INPP5D RAC2 CLCN7 ADGRG3 TBC1D5 ATF7IP TMIGD3 JARID2 KLF7 FOXP1 XPO6 ANKRD28 S100P TGFBRAP1 CEACAM3 TRANK1 DENND10 SERTAD2 MACF1 SLC37A1 ZMYND8 PAG1 GRK2 SMIM3 NT5DC3 SMAD3 SELL TNRC18 ESYT2 BCL2A1 ARHGAP26 SQOR LYRM1 COTL1 FOXN3 SORD ATG7 ST3GAL2 PGS1 ANKS1A MAML2 HK2 LARP1 FAM120A STK17B MOB3A HIPK2 ARHGEF2 BAZ1A NT5C2 CIC TKT FOXO3 RUNX1 PNRC1 CTNNBL1 WASF2 SRBD1 CYTH1 ACTN4 PTMA HIVEP3 GPR132 PTPRE NBN AGO4 HDC DGLUCY BCL6 F11R PTP4A1 SSH2 ANP32B RAB27A FNDC3B PPP2R5C PPM1F BCL11A ZBTB16 LMO2 PBX3 ARRB1 TRMO HDAC4 BAALC IRF2BP2 SMARCA2 CCNY CHSY1 ARID1A YWHAG PIK3R5 KDM6B FNBP1 SLC35E2B SPTBN1 NAGK RIN3 SERTAD1 TPM4 TRABD PIP4K2A PDE4A NSMAF PLCG2 TFDP1 SLC2A5 SEMA4D CIITA CMTM7 RAB11FIP1 MNT ALAS1 CDKN2C TGIF1 TBC1D2B FAM78A CARD19 RFX1 CMIP HIP1 LRRFIP1 FAM117A DYRK1A RXRA IRF1 CCDC57 TNFAIP8 FMNL1 SIK3 CHST11 ZNF445 SLC6A6 MIDEAS MEF2D ZNF267 PIK3R1 STAM GALNT2 NFIL3 EPS15L1 CCDC12 PSMB7 FBXL5 ARHGAP15 RIPOR2 SKIDA1 MBP RNF144B TTC7B RNF220 SOX4 STK40 SYK RREB1 BCL3 NEDD9 BCR NEK7 IQSEC1 RCSD1 TK2 GRK5 COL23A1 RUNX2 CYTIP RRP12 WDR82 CDC42SE2 TENT5A FAM107B MPZL3 SLC45A4 SLC44A2 CYRIB MED29 ARHGAP25 LPCAT1 ICAM2 ACSM1 APBB1IP AKAP13 ADGRE5 PECAM1 KAT8 ADD3 TSNARE1 ARAP1 CD74 RHOG CAMKK2 CABCOCO1 DUSP1 ANTXR2 NABP1 ELF1 RARA BIN2 MTIF3 ETV6 ERG SARAF SNRK QTGAL CNST PREX1 VPS37B GATAD2A PTK2B CCDC69 SAMSN1 OSM MAML3 PLD1 CD58 ST3GAL1 PPP3R1 PWWP2B TBC1D1 ARHGDIB SUMF1 IKZF1 GNAQ ATP2A3 AKNA H2BC5 LMTK1 ILRUN SKI LSM4 CDC42EP3 EDEM1 MYO9B CEP295 NBDY NCK2 ATP6V0C PPTC7 INPP5A ZBTB7A SRGN TMEM181 PLA1A MBD6 KAT6B HSPBAP1 DPEP2 KLF6 TTC7A HDAC7 JMJD1C RASSF3 NRF1 PSMA6 IGF2BP2 WRNIP1 LHFPL2 GNAI2 SORL1 MYLK4 FAR2 P2RX1 P2RX4 GFOD1 PPP6R1 PLAUR TIMP2 IL16 CASS4 ARID5B MIDN RASSF5 UBALD2 RXFP2 TNK2 DENND5A PDE4B GSG1 UBASH3B CELF2 MYH9 PLB1 TMSB4X ZC3H4 STIM1 TMBIM4 SMAP2 ITM2B MCTP2 PRKCH SQSTM1 WIPF1 DENND3 BANP ANP32A FHL3 SLC9A1 ABHD2

Column: 13046_2022_2428_MOESM4_ESM.xlsx-Super_enhancers_in_AML11-CLOSEST_GENE
Caption: analysis in 11 AML samples (Table 1 and Supplementary Table 1). In this study NB**4**  Additional file 4: Supplementary Table 4. Super-enhancers identified in each of the 11 AML samples
Genes (443): BTBD19 THEMIS2 MBD6 DPEP2 LYST KLF7 ARID1A RREB1 PPTC7 LBR UBASH3B COPG1 ABHD2 TXLNB TNFRSF1A EPS15L1 SRGN SLC9A1 EGFL7 JAML BAZ1A ANKRD28 ELF2 LYL1 PPP3R1 ENSA B2M GSE1 TEX44 AKAP8 CD200 RGL4 ALAS1 TKT PLAUR VPS37B CSGALNACT2 ARRDC2 IGF2BP2 IRF2BP2 CCNL1 FBXL5 CEP170 CHST11 MBNL1 ZMYND8 CHSY1 HIPK2 STK40 AKNA ZFP36L2 ZBTB7A GNAI2 TMEM127 NFIL3 ACSM1 CLCN7 TMEM230 ANKRD13D SUCNR1 MYLK4 NBPF10 INHBC METTL2B BACC1 SERTAD1 SARAF TBL1X MAML3 MACF1 LARP1 RASSF5 TBC1D5 FAM120AOS MCFD2 CDC42EP3 IFNGR2 CCND2 ARHGAP26 NAMPT CYRIB SERINC5 DYRK1A PDLIM7 IRF2 TGFBRAP1 CD74 MYO18A TAB2 SPTBN1 S100P TMEM129 AMN1 PREX1 ZC3H4 HDAC7 GSG1 SORD NAGK STAM CYTH1 CIITA CTNNBL1 GAB2 BANP UTRN CCDC69 TNK2 CRB2 UBALD2 PCNX1 COL23A1 DENND3 INHBA ZNF429 IFNAR1 CNST PIP4K2A LIF LYN ADORA2A EYA3 MPO SQSTM1 ST3GAL2 TM9SF2 LIMK2 BID PDE4A CDKN2C MYL10 RIN3 STXBP5 PWWP2B TEF KLF6 CALM1 H2BC5 ST3GAL1 OSM MED4 PLCG2 ATP2A3 P2RX4 PTP4A2 CFAP126 PPP6R1 SYK SOX4 KMT2D SRBD1 ILRUN CIMAP1B PECAM1 RUNX2 NEK7 RNF144B CMTM7 PHF12 DENND5A ZNF445 MYH9 CYB5D2 MTIF3 FAM117A PKDCC KRAS SLC2A3 CAMKK2 ANTXR2 ARHGAP25 ZNF608 DRC7 MIDN DENND10 CASS4 PPM1F REXO1 FNDC3A ZNF648 FAM78A TMSB4X CD69 APBB1IP HK2 PTK2B LLPH ZC3H3 DGAT2 SKIDA1 GPR3 DNAJB6 FAM107B ATP6V0C ARHGDIB DUSP1 PROC CIC P2RX1 AGTRAP PDGFC NBPF14 CMIP CDK11B HNRNPF WRNIP1 FRAT2 PALM2AKAP2 HDC TBCC IFNGR1 PIK3R5 ELF1 BCR JARID2 BCL3 SMAD3 TRMO PBDC1 FNDC3B IL16 TSNARE1 SECISBP2 ESYT2 SLCO4A1 CXCL8 ADAM8 PTP4A1 FAR2 TCIRG1 JMJD1C TCP11 CABCOCO1 TNFAIP8 SLC44A2 SLC45A4 LMO2 CYTIP RHOF ARHGEF2 RXRA EDEM1 ULK4 CRTAM GPR132 CA4 FOSL2 PLB1 RUNX1 KDM4B TMEM140 GNA15 BCL6 SMARCA2 PTTG2 GATAD2A SLC6A6 EMP3 UCN3 TNFRSF1B CXCR4 HIVEP1 ANKDD1A TNRC18 SIPA1L2 TLR2 QTGAL PTMA ZBTB16 ASAH1 SAMSN1 TTC7B SMAP2 PLD1 WDR82 CDC42SE2 ORAI2 TRIM8 LRRFIP1 HIVEP3 ARHGAP15 ATG7 LPCAT1 DGLUCY IQSEC1 SERTAD2 RAB3D FOXN3 RAB11FIP1 CCDC57 MCTP2 VEGFA SLC26A8 ITM2B IER2 TK2 GALC MAPRE2 RAB27A PPIAL4C PAG1 SH3BGRL3 CUX1 SELL RNF4 PLIN2 ACTN4 DYNC1H1 CCNY MKNK2 TRANK1 ADORA3 FMNL1 ANP32A INPP5D MYO9B ANP32B SLC22A11 MNT NT5C2 TEC LGMN RFX1 AP3M2 XPO6 EAPP ETV6 TPBGL NUP50 SUMF1 ARID5B TRABD PDE4B LYRM1 PVALEF COTL1 CROCC TPM4 APOLD1 MAPK13 HOMER3 ASPRV1 DENND4A CLEC2L PSMA6 HSPBAP1 TGIF1 RNF19B SQOR TFDP1 COL14A1 SORL1 RCSD1 TBC1D2B PIK3R1 GFOD1 PTPRE NBN F11R ZNF217 ICAM2 FAM9C TENT5A ARAP1 BCL2A1 ZFP36 NEDD9 XCR1 ST8SIA4 FTL EVI2B USP4 PNKD TIMP2 CELF2 SEMA4D INPP5A CEACAM3 KAT6B PRSS8 KDM6B RIPOR2 HAAO AGO4 TRIO GRK5 BIN2 FOXO3 BCL11A SMIM3 PNRC1 SIK3 IFITM3 C10orf105 PBX3 RHOG FTH1 NINJ1 PPP2R5C ERG SNRK RNF220 ADGRE5 FHL3 CEP295NL GNAQ RARA C1orf174 HSPB1 POPDC2 NCK2 PGS1 WIPF1 GALNT2 CISH IKZF1 ZNF267 NFX1 SLC37A1 IRF1 NABP1 CCDC12 STK17B FOXP1 SPEN C6orf62 CDT1 LSM4 NRF1 PSMB7 ZRANB1 ATF7IP NT5DC3 SLC2A5 SDCBP RAC2 MEF2D SSH2 AZIN1 TMEM181 CCN4 MBP HEXIM1

Column: 13046_2022_2428_MOESM5_ESM.xlsx-Super_enhancers_in_T-ALL1-OVERLAP_GENES
Caption: in the 7 T-ALL samples and 8 B-ALL samples are shown in Supplementary Tables **5**  Additional file 5: Supplementary Table 5. Super-enhancers identified in each of the 7 T-ALL samples
Genes (103): ETV6 COTL1 CABCOCO1 PLCB1 IRF2BP2 MYO7B PSMA6 ZNRF1 PIK3R1 IQGAP2 SGIP1 MAP1LC3B2 VMP1 ERG RIN3 MYB TAOK3 ABCC1 ELF1 RNF220 CDKAL1 MIDEAS ICAM2 NDST3 SERINC5 MCTP2 CHST11 PPP2R5C TNFSF10 USP36 ANKFN1 ARPP21 NEK10 IQSEC1 ANKS1A RPTOR C2CD2 ARHGAP25 AHI1 MOB3B CD47 GALNT2 ST3GAL1 TPM4 CD69 PTPN14 ZNF445 RHEX HIPK2 GNAQ VAV3 FHIT MGLL MSI2 SLC14A2 NEK7 ANGPT1 SCUBE1 ELOVL5 RGS9 CDK6 TNFAIP8 SMIM3 SNX10 PCNX1 HDC FAM117A GNA12 TBC1D2B RCBTB2 SORL1 STT3B SPTBN1 ZFP36L2 DYRK1A LIMS1 CELF2 GBP4 SKAP1 TNRC18 SOX4 CYTH1 RAB27A SV2C LAT2 IGF2BP2 RUNX1 B4GALT6 BAALC CLEC2A ZC3H4 ATP2C1 EVL NCK2 FTO CDADC1 PTEN PRKCE FOXP1 RIPOR2 SKAP2 TTC39B SMAP2

Column: 13046_2022_2428_MOESM5_ESM.xlsx-Super_enhancers_in_T-ALL1-CLOSEST_GENE
Caption: in the 7 T-ALL samples and 8 B-ALL samples are shown in Supplementary Tables **5**  Additional file 5: Supplementary Table 5. Super-enhancers identified in each of the 7 T-ALL samples
Genes (130): PTEN ERG ST3GAL1 TNRC18 CDADC1 ZNF445 GNAQ PRSS2 ZFP36L2 LIMS1 ZNF429 CDT1 SOX4 PSMA6 CD69 TNFAIP3 MTIF3 SNX10 RIPOR2 TPM4 CLEC2L DAD1 CLEC2A ELF1 TNFAIP8 SAXO6 CKLF-CMTM1 CXCR4 HBS1L PGBD5 AVPR1B GBP4 CDK6 PTPN14 SMAP2 NCK2 IQSEC1 NEK7 GNA12 SKAP2 RNF220 RCBTB2 IRF1 PFKP TBCC DYNLT5 CD47 MCTP2 TCP11 DCTN4 STT3B IRF2BP2 DYRK1A SMIM3 CNTNAP5 MGLL ETV6 CYTH1 PLAAT2 ZC3H4 PPP2R5C CHST13 NBPF14 PALM2AKAP2 GNA15 SPTBN1 ANGPT1 TAOK3 MSI2 PRDM8 ICAM2 TTC39B HDC IFNK PRKCE GPR17 USP36 PLCB1 ORAI2 FOSL2 ATP2C1 NEK10 SLC14A1 GRAMD4 TNFSF10 EVL RUNX1 FAM117A LAT2 ARPP21 LGMN CHST11 IQGAP2 CYRIA BCL2L14 ANKFN1 SLC39A10 RAB27A FAM9C PCNX1 C2CD2 TSN MBNL1 PIK3R1 HOXA7 CDKAL1 C1orf174 CCR8 GPR174 SERINC5 COTL1 LDHD RNF24 B4GALT6 ABCC1 ZNF217 TTLL12 RGS9 HTR1F MYB CCL1 TBC1D2B SORL1 CABCOCO1 FNDC3B APOLD1 KLRF2 ARHGAP25 MAP1LC3B2 CELF2

Column: 13046_2022_2428_MOESM5_ESM.xlsx-Super_enhancers_in_T-ALL2-OVERLAP_GENES
Caption: in the 7 T-ALL samples and 8 B-ALL samples are shown in Supplementary Tables **5**  Additional file 5: Supplementary Table 5. Super-enhancers identified in each of the 7 T-ALL samples
Genes (178): CSMD1 NSMCE1 TGFBR2 CD99 EVL CD2 MACROH2A1 PTP4A2 BACH2 RNLS FMNL1 CCDC88C LCP2 ATP6V0A4 ACSF3 DNAJB12 DDIT4 AKNA SERINC5 CHST11 LBH FYB1 SEMA4D HIVEP3 SDE2 SBK1 CCND3 ARL4C SMARCA4 SPRED2 RCBTB2 HNRNPF ZFP36L1 IDNK IRF2BP2 INPP4B DIAPH1 SPOCD1 ERG MEF2D ITPR1 FGR SARDH NEK7 TPM4 ZAP70 GALNT2 CD28 PPP1R16B CAMK1D LCK PUDP SSH2 ADK PTTG1IP TBL1XR1 MYH9 TCF7 BCL11B LRRC38 ADGRG1 ADGRG3 FBLN7 BCL2L1 HK1 TSPAN7 MAL SLC17A9 HIVEP2 APBB1IP FLI1 MACROD2 STAM FAT1 PLEKHF1 RTKN2 AHI1 UBASH3B ARPP21 TXNRD2 GRAMD4 IGF1R LAPTM5 LSM4 CABCOCO1 CD69 ARHGEF7 MX2 TSHR SPTBN1 CUX1 TMEM132D HDAC4 CD47 CYTH1 GIMAP2 STK17B MYB CDK6 CHI3L2 PRKCQ IKZF1 TMEM131L TOP1MT TAFA5 TMSB4X GNAQ CELF2 ARID5B FADS2 LDLRAD4 PSAP WIPF1 WDR1 BCR CHFR CD300A ANKFN1 RCSD1 NCOR2 SPRY1 LRRFIP1 CD248 TIAM1 NEIL3 ST3GAL1 ANGPT1 RPTOR ZNF445 VANGL1 MYOM2 ETV6 GCNT4 RIPOR2 RAC2 MAP1LC3B2 ELF1 RHOH ZMIZ1 NAB2 CXXC5 PRKCH DUSP2 IL4R CBFA2T3 ZC3H4 NDST3 DNTT MYT1L BCOR SLC7A5 TBC1D2B CCDC69 ACOXL RGS10 TSPAN14 EPS15L1 PEX5L CD34 TNFAIP8 ICAM2 CD3E HDAC7 PTK2B ETS1 DAD1 GAS7 TBCD CPPED1 ABCA4 FAM117A TOX VANGL2 GRAP2 SKI CASP8 RASSF5 CLEC16A

Column: 13046_2022_2428_MOESM5_ESM.xlsx-Super_enhancers_in_T-ALL2-CLOSEST_GENE
Caption: in the 7 T-ALL samples and 8 B-ALL samples are shown in Supplementary Tables **5**  Additional file 5: Supplementary Table 5. Super-enhancers identified in each of the 7 T-ALL samples
Genes (248): SARDH MYB FKBP5 PIEZO1 LAPTM5 CD2 RCSD1 SLC7A5 CHI3L2 CLEC16A ETV6 TRIM8 DRC7 MORN3 SLC4A8 SPRY1 RTP5 NSMAF TIAM1 CBFA2T3 ACSF3 GPR17 SMARCA4 CCND3 TOP1MT LAT LRRC38 MTIF3 TMEM132D IKZF1 MEF2D FMNL1 ETS1 SPTBN1 DUSP16 MYH9 PFKP HK1 TPST2 NEK7 STAT5A SAXO6 TLR9 IL4 MAL DNAJB12 BNIP2 CCR9 ELF1 DDIT4 KDM8 CASP8 C10orf105 FAM117A ANGPT1 MZB1 BCL7A C1orf174 LPP SSH2 SBK1 SASH3 ACOXL ARL4C ARHGEF7 PTTG1IP TSPAN14 ZFP36L1 TBCC RGS10 GNB1L CD248 HCST FAM133B CD99 HIVEP2 SERINC5 IFI6 SH3BGRL3 ZNF217 ADGRG1 HDAC7 MX2 ORAI2 PDCD1 TGFBR2 EDEM1 ARHGEF1 TRIM33 PRSS2 CD34 SLAMF6 MACROH2A1 ARID5B RTKN2 DMBT1 CYTH1 TRAPPC3 SPOCD1 RIPOR2 TAFA5 ZMIZ1 NEIL3 CD47 CORO6 PRKCQ SDE2 TBC1D2B ADA TSHR BACH2 ZNRF1 VANGL2 PPP1R16B KLF2 RHOF ANKFN1 DIAPH1 PTP4A2 RUNX1 CARNS1 LCK ZAP70 CCDC69 DAD1 INPP4B CDK6 SPRED2 CD300A CD7 FADS2 IRF2BP2 ATP6V0A4 HASPIN PIK3C2B GRAP2 CABCOCO1 SLA RNLS ZC3H4 FAM9C GNAQ CCDC88C IDNK GOLGA3 PGPEP1L DNTT ZNF750 IL32 TNFAIP8 ST3GAL1 CLEC2D APBB1IP CD3D WIPF1 ARPP21 NAB2 ICAM2 BCL11B FYB1 CROCC TMEM131L INTS1 LCP2 PLEKHF1 CASTOR1 RASSF5 GALNT2 UBASH3B IL4R HBS1L GRAMD4 TPM4 BCR GCSAM CTCF CHST11 HNRNPF SLC19A1 PSAP PTK2B LRRC74A CELF2 PARP11 CHD1 CDPF1 LBH CIRBP ZFP36L2 SLC17A9 BCL2L14 CUX1 CD69 MTNR1A ABCA4 AKNA HDAC4 EVL PALM2AKAP2 CD53 ERG ZNF445 NCOR2 GRK2 SELPLG DNAJC5B MAP1LC3B2 COX4I2 RHOH TBL1XR1 GDF10 CXCR4 TMSB4X PEX5L PXDN SEMA4D GAS7 GCNT4 HIVEP3 LDLRAD4 IL7R PVRIG WDR1 CXXC5 FGR QPRT RAC2 GIMAP2 TSPAN7 VANGL1 ANTXRL IER2 IRF1 APOLD1 STAM TCF7 CD28 BCOR MYOM2 LRRFIP1 STK17B CD3E RCBTB2 DUSP2 EMP3 LSM4 UBASH3A FBLN7

Column: 13046_2022_2428_MOESM5_ESM.xlsx-Super_enhancers_in_T-ALL3-OVERLAP_GENES
Caption: in the 7 T-ALL samples and 8 B-ALL samples are shown in Supplementary Tables **5**  Additional file 5: Supplementary Table 5. Super-enhancers identified in each of the 7 T-ALL samples
Genes (366): TBC1D14 PSMA6 SERTAD2 OSM PIM1 ZBTB16 ADGRE5 CIB4 ARAP1 EHD1 HIPK2 CIC RUNX3 BMF TNK2 SOX4 BANP RFX8 PRKCH AOAH FOXP1 PLCB1 RIN3 TBC1D2B AKAP13 DUSP1 PTTG1IP DYRK1A CCDC88C LOC728743 PLXND1 PREX1 ZC3HAV1 RTN4R GLIPR2 TCF7 GAS7 MAP4K4 HNRNPF UBE2J1 ECE1 RNLS NEK7 BCL6 FOXO3 PTP4A2 PTMA HMBOX1 RAP1B RCSD1 FSTL4 PHF20 KCNK5 GNAQ RAPGEF1 GATAD2A DDX17 CDK6 PDE4D DNMT3A STAT5B CYTH1 SH3BP5 TRANK1 NMUR1 CRADD SLC37A1 VANGL1 IQGAP2 IGF1R BCL11A SMG6 DTX1 STK17B UBE2R2 PER1 ZFP36L1 TTC7A PTK2B XBP1 HIVEP1 EVL MED15 BCAS1 WIPF1 NEURL1B ELF1 PNRC1 CAMK1D TNFSF10 RORA GFI1 RIPOR2 ARHGEF7 NRF1 ARPP21 STARD3NL CPT1A INPP4A UBASH3B TOX P2RX1 MIPEP NINJ2 EEPD1 MICAL2 IQSEC1 DNAJB12 HIRA RNF44 SKI ARHGEF3 CD84 RAB11FIP1 ARID4B HK2 CRYGS CD248 MOB1B MED13L IL2RA SKAP1 SIK3 SMAD6 RREB1 RHOH PLD1 ZMYND8 NFATC1 UST ABCA4 IKZF1 ITGAE LAPTM5 ETV6 CXXC5 CRTC3 ARHGEF17 ZNF609 STIM2 IGLL1 PDE4A IRF2BP2 TNFAIP8 MGLL SSH2 ITM2B PPP6R1 FNBP1 LRIG1 ACTN1 MX2 TP53INP1 TMEM52B BICD2 PAM RALGDS PDGFRB BCL2 CELF2 SSBP3 BLK BCL11B IGF2BP2 ITPR1 ERGIC1 SNRK HIVEP2 PHF12 MYH9 APBB1IP PAFAH2 BCL3 FYN INSIG1 KLF13 KLF12 ATF7IP ETV5 TAGLN2 MNT PRIMPOL FAM107B VPS37B MGAT5 NFX1 RAC2 DUSP10 AKNA MBP TXN2 NSMCE1 RAB27A ZFP36L2 PRDM1 LCK KDM2B CD99 ANGPT1 ESYT2 NDST3 MBD6 SLC38A1 CCND3 CBFA2T3 SLC45A4 ERG ILRUN PRKCE BCL2L1 ETS1 BPTF GALNT2 PBX3 PLEK LNPEP TRIM8 HDAC7 VAV3 DIDO1 MBOAT1 NCOR2 PIP4K2A RAB18 SMAP2 LCP2 MACROH2A1 C2CD2 ABHD17B HIVEP3 TBCD XYLT1 UCK2 ANP32B MLXIP CLEC16A FAM117A ZNRF1 FTO APOL3 MCTP2 ARHGAP15 MACF1 CD3E LASP1 LAT2 LRRFIP1 SMARCA2 TAB2 ICA1 SCUBE1 TRIP4 GIMAP2 TMSB4X LARP1 CHST11 UTRN FRMD4A CTCF PRKCQ SUPT3H ADCYAP1 CMTM8 CD34 TPM4 CYTIP SPRY1 ACTN4 ANP32A RGPD3 NEIL3 ZNF217 EXOC3L4 OAZ1 FHDC1 LDLRAD4 TXNRD2 WASF2 PTPN7 LPIN2 ARID5A INPP5A PRDM2 ZMIZ1 ANKRD11 KDM6B SERINC5 MAP1LC3B2 TGFBR2 PRKCB CASP8 LRCH1 SH2B3 UMODL1 HRH2 ARHGDIB SEMA4D SLC19A2 FNDC3B TGIF1 TASP1 CDC42SE2 SF3B1 TK2 ARHGAP25 ATG16L2 TARP ATXN2L MIDN ARHGEF2 TMEM131L RPTOR ERAP1 ATP2B4 LIMS1 CNST ICAM2 ST3GAL1 BLM TEC UBAC2 SV2C TNRC6B GLRX CD82 CMTM7 TNRC18 JARID2 UBE2D3 DUSP2 SUSD6 AFF1 BCR RASA3 CDKAL1 FHIT ADA MDFIC RAI1 DAD1 SMAD7 ATP2C1 MEF2D ARID1A RPN1 OSBPL3 STAM TKT CCNY CHSY1 MAN1A1 GRAMD4 INPP5D SLC6A6 FMNL1 UXS1 MSI2 PHB1 B4GALT6 SPTBN1 CAPZB KLF6 ZC3H4 CMIP NEK10 VAC14

Column: 13046_2022_2428_MOESM5_ESM.xlsx-Super_enhancers_in_T-ALL3-CLOSEST_GENE
Caption: in the 7 T-ALL samples and 8 B-ALL samples are shown in Supplementary Tables **5**  Additional file 5: Supplementary Table 5. Super-enhancers identified in each of the 7 T-ALL samples
Genes (478): P2RX1 ARPP21 NREP OAZ2 LOC728743 OAZ1 LARP1 SOX4 WT1 TNFRSF1A STIM2 FXYD2 RCSD1 CD7 NRF1 SPEN CD3E CIC CDK6 CHSY1 PVRIG DYRK1A LNPEP ADAM8 EGFL7 CYRIA CHST13 CXXC5 GRAMD4 PANK4 TGIF1 CCDC138 TEC TNNT3 IRF2BP2 EVL PIM1 ANKRD13D SOCS1 IRF1 DDX17 RHOH BRD4 CYTH1 DPP4 NFATC1 CSGALNACT2 CRTC3 RAC2 ARHGEF7 ITM2B ORAI2 LCP2 TBC1D14 LFNG DAD1 C10orf105 RNLS SIK3 DTX1 INPP5A INPP5D MNT PHB1 PIP4K2A RAB3D LDHD XYLT1 CRYGS SMG6 CCRL2 CTDSP1 PAN3 ADA LAT2 HSPA8 GFI1 RTN4 ZMIZ1 ABHD17B ICA1 SEMA4D SERTAD2 FGR PLD1 RGPD3 UBE2R2 SLA SLC25A25 RAI1 CAPG ARID4B UCK2 ARHGAP25 STK17B ANGPT1 SUSD6 KLF6 FGFR1OP2 HRH2 AKT1S1 UTRN TNFAIP8 APOLD1 SST CROCC SMAD7 IGLL1 CRADD LAT MAPKAPK3 PRRC2B STAT5B SPRY1 PTMA ITGB1 UXS1 CCL1 KLF12 FNDC3B SPATA13 CMTM8 SMAP2 ZC3H4 PAFAH2 IQGAP2 KDM2B AMZ1 TRIM8 BTBD19 TCTN1 DDIT4 CXCR4 AZIN1 MAP4K4 ACTN1 FYN STAM GATA3 IFITM3 ZDHHC19 ARID1A TMPRSS3 OSBPL3 GPR3 PTPN7 CBFA2T3 ATP2C1 UNK ETS1 TPM4 GPR65 UBE2D3 EDEM1 NMUR1 ANP32A SPACA9 TMEM131L FAM107B ADGRE5 LRRFIP1 BCL2 HIVEP1 CD82 ARID5A TOP2B TNFSF10 RIPOR2 CD99 APOL3 SLC37A1 RAB27A HSH2D MZB1 PGBD5 SMARCA2 RAP1B ABCA4 CD248 DRC7 ARHGDIB RFX8 ETV5 BPTF MBP ZNF217 DNMT3A SLC19A2 PHF20 SF3B1 ELOVL5 CD84 MACF1 AFF1 DUSP10 BCL3 PALM2AKAP2 CMTM7 PBX3 HK2 B4GALT6 SMAD6 MORN3 RAPGEF1 SLC19A1 NFX1 VANGL1 MXRA7 PRKCB MAN1A1 ZC3HAV1 MAP1LC3B2 ANP32B PRKCH CCDC88C BCL9L PTTG1IP GNB1L IBA57 ILRUN PDE4A LDLRAD4 PRKCQ ZNF429 SEC14L1 VANGL2 LEPROTL1 TNRC18 PIK3C2B ATG16L2 ZFP36L2 LGMN PLCB1 NINJ2 NCOR2 BCL11B NEK10 BICD2 TBCC CYTIP GSE1 TAB2 TMEM52B KDM8 MCFD2 PIEZO1 TASP1 SUCNR1 KDM6B PDZRN3 ZBTB16 CD38 MBD6 MOB1B PLEK ACTN4 IKZF1 INTS1 PSMA6 GLRX PRX RREB1 FHDC1 ATF7IP ZBTB7A GPR18 SREBF1 TRANK1 CLEC2L ERAP1 HIRA TCF7 ELF1 RAB11FIP1 MED15 LAPTM5 COMT SLC25A15 FBXO48 LITAF TAGLN2 ERGIC1 PI4KA FOXP1 TMEM156 PLXND1 ITGA4 SLC38A1 LRCH1 EMP3 CDC42BPG DIDO1 SPTBN1 PAM CCR9 PRSS2 RASA3 BANP IER2 TOX LCK CCIN FNBP1 MSI2 FAM9C PHF12 MGLL TNRC6B IFI6 LRIG1 MEF2D FAM117A ATP2B4 EVI2B SRSF5 AKNA PRKCE RNF44 TARP NEIL3 TNK2 MIDN PPIF VPS37B SLC6A6 DUSP1 C20orf203 PBXIP1 GPR183 CUX1 SERINC5 ARID2 ERG TKT INSIG1 RALGDS TXN2 BMF GPR17 PER1 NEK7 EEPD1 CD47 TAPT1 ICAM2 PREX1 ARHGEF2 UBALD2 MCTP2 RAB18 CIB4 PNRC1 MBOAT1 GNAQ CD3D HIVEP3 CTCF SAXO6 ANGPT2 MGAT5 ST3GAL1 TP53INP1 BCL6 KLF13 ETV6 LASP1 GPCPD1 LIMS1 SH3BP5 HCST STAT5A HIVEP2 RIN3 TEX44 C2CD2 B3GNT2 OSM ECE1 CD34 CEP295NL CNST GALNT2 MKNK2 PDGFRB ADCYAP1 MDFIC TGFBR2 RUNX2 SLC4A8 HMBOX1 MX2 PRDM1 TNFAIP2 SH2B3 SLC8A1 ATXN2L WIPF1 SNRK GAS7 KRAS MICAL2 RARA HDAC7 FOXO3 CCNY CASP8 CAPZB FURIN IL2RA ZMYND8 RUNX3 ST3GAL4 KCNK5 FBRSL1 PRPF18 MACROH2A1 PIK3IP1 INPP4A ARHGEF17 MTSS2 GATAD2A APBB1IP HASPIN LIMD1 IQSEC1 BCL11A ACKR3 CDKAL1 PRIMPOL MYH9 TRAPPC3 GIMAP2 TBC1D2B NFE2 OXNAD1 CCND3 CELF2 ESYT2 ZNF609 UBASH3B XBP1 ARHGAP15 MTIF3 CPT1A PLIN2 PRDM2 FAM78A CHST11 CDC42SE2 SSH2 ZNF438 ARHGEF3 TMSB4X TTLL12 PGPEP1L TK2 SLC45A4 FKBP5 UBE2J1 FMNL1 BLK MLXIP BCR ARAP1 SETD5 SASH3 BACC1 DUSP2 ZNF750 EPS8L3 PRAM1 PTP4A2 HNRNPF ZFP36L1 JARID2 IGF2BP2 SKAP1 GPR68
